Gene lists read by software from the paper's tables and supplementary files (Rummagene). Names were converted to human gene symbols, whatever the organism studied; row order is not kept.

Genes (14): ADCYAP1, DDIT3, DLK1, FES, FLT3, HCK, IFNGR2, JAK3, KCNK4, MYOD1, NTRK3, PLSCR3, PYCARD, SEPTIN5
Column: ijmsv11p0779s1.pdf-0-Gene_symbol
Caption: **Additional file 1**  Supplementary Table and Supplementary Figures  Click here for additional data file

Paper: PMC4057483
